Source: Rummagene, which extracts columns of genes from supplementary tables. Genes are given as human symbols even where the study used another organism, and not in the table's order.

Genes (5): BRCA1, BRCA2, BRIP1, RAD51C, RAD51D
Column: 10020_2026_1614_MOESM1_ESM.pdf-3-Gene

Genes (9): ATM, BRCA1, BRCA2, BRIP1, FANCA, FANCD2, FANCE, FANCG, FANCL
Column: 10020_2026_1614_MOESM1_ESM.pdf-4-Gene

Genes (385): ABCA3, ACTA2, ACTN1, ADAM23, ADAM32, ADAMTS18, ADAMTS2, ADAMTS3, ADAMTSL3, ADGRA2, ADGRD1, AEBP1, ALDH1L2, ALOX5AP, ANLN, ANO7, ANTXR1, AP3B2, ARHGAP11A, ARHGAP11B, ARHGAP39, ARHGAP6, ARHGEF5, ARL4D, ASPM, ATIC, ATP10A, ATP6V1B1, AURKB, AXIN2, BCL11A, BGN, BICC1, BIRC5, BLM, BMP8A, BOP1, BUB1B, C1QTNF1, C6orf132, CALD1, CAMK1G, CAP2, CASP2, CAV1, CBLC, CCDC80, CCL20, CCN1, CCN4, CCNB2, CD109, CD200, CD9, CDC42EP3, CDC45, CDC7, CDCA3, CDCA4, CDCA5, CDCA7, CDCA8, CDH11, CDKN3, CDT1, CELSR2, CENPA, CENPI, CEP55, CHD7, CHEK1, CKAP2L, CLCF1, CLDN11, CLEC11A, CLEC5A, CLN3, CNTNAP2, COL10A1, COL16A1, COL1A1, COL1A2, COL3A1, COL4A1, COL4A2, COL5A1, COL5A2, COL6A3, COL8A1, CREB3L1, CSF1R, CSTA, CX3CR1, CXCR4, CYBB, CYP2S1, DAB2, DACT1, DEFB1, DEPDC1, DET1, DIAPH3, DKK3, DLGAP5, DOK5, DOK6, DPYSL3, DSC2, DSP, E2F2, E2F3, E2F7, ECM2, EDN1, EDN2, EFNB2, EGR2, ELF3, EMILIN1, EPCAM, EPDR1, EPPK1, ERO1A, ESM1, ESPL1, ESRP1, ETV1, EVPL, EXO1, EZH2, F2R, FAM124A, FAM181A, FANCA, FANCI, FAT4, FBN1, FBXL22, FBXL7, FCGR2A, FGF1, FGF18, FGFR2, FHL3, FILIP1L, FKBP10, FLRT2, FN1, FNDC1, FOLR3, FOXA3, FOXM1, FOXQ1, FSHR, FZD1, FZD10, FZD5, GABRA5, GAS2L3, GATM, GDF3, GFOD1, GINS1, GJB3, GLI2, GLI4, GNG4, GPC6, GPR34, GPSM2, GSPT2, GUCY1A2, GXYLT2, H2BC12, HCAR1, HGF, HILPDA, HJURP, HLF, HMGA1, HMGB3, HMMR, HOPX, HSD11B1, HTRA1, IGF1, IQGAP3, IRAG1, IRS2, ITGA1, ITGA11, ITGA2, ITGB4, JAM3, JCAD, KCNC3, KCNE4, KCNMB1, KCTD1, KCTD15, KIF11, KIF14, KIF15, KIF18B, KIF23, KIF4A, KIF5C, KIFC1, KIFC2, KLF5, KLK10, KLK11, KLK13, KLK7, KLK8, KNL1, KRT8, LAD1, LAMB1, LAMP5, LIX1, LLGL2, LMOD1, LOX, LOXL1, LOXL2, LRRC3B, LRRK1, LTBP2, LYVE1, MACROH2A2, MAGEL2, MAL2, MATN3, MCM10, MELK, MICAL3, MKI67, MMP16, MRC2, MRPL12, MSH5, MSRB3, MT-ATP8, MT-ND1, MT-ND2, MT-ND4, MT-ND4L, MT-ND5, MTHFD2, MTIF2, MYB, MYCL, MYO5C, MYOCD, NAP1L3, NDC80, NDNF, NEXN, NHLRC1, NID2, NKD1, NPAS2, NPR1, NUF2, NUPR2, OGN, OLFML1, OLFML2B, OMD, OPN3, ORC6, OVOL2, P3H3, PAPSS2, PARPBP, PBK, PCLAF, PCOLCE, PDGFRA, PDIA4, PEG3, PKP2, PLA2G2A, PLAT, PLEKHG4B, PLN, POGLUT2, POLE2, POLQ, POU5F1, PPARGC1B, PRELP, PRIMA1, PRKG1, PRR11, PTGIS, PUS7, PWP2, PYCR1, RAD51, RAD51AP1, RAD54B, RAD54L, RASGRF2, RASSF2, RASSF9, RCN2, RECQL4, RGS1, RGS10, RGS4, RGS7, RP1, RPLP1, RRM2, SACK1H, SCML2, SCN7A, SCNN1A, SEMA3C, SEMA5A, SEMA6D, SFRP4, SIPA1L1, SKA3, SLC29A2, SLC33A2, SLC6A1, SLC7A1, SLCO3A1, SMAD6, SMKR1, SMOC2, SMPX, SNAI2, SORT1, SOX17, SOX18, SPARC, SPC25, SPON2, SPP1, SRPX2, STC2, STON2, SYNPO2, TAFA5, TARBP1, TC2N, TCF21, TGM1, THBS1, THBS2, THY1, TIAM1, TICRR, TK1, TMEM200A, TMPRSS3, TNFSF4, TNNI1, TPX2, TROAP, TSPAN12, TSPAN2, TTC9, TTK, TYMS, UBE2C, UCP2, VCAN, VEGFC, VGLL3, VMP1, VSIG4, WNT2B, WNT5A, XRCC2, ZEB1, ZFHX4, ZFP92, ZFPM2, ZNF217, ZNF469
Column: 10020_2026_1614_MOESM7_ESM.xlsx-AF7N-gene

Genes (20): BMAL2, E2F1, E2F7, E2F8, ETV4, FOXM1, HMGA1, HMGA2, MYB, MYBL2, NFYB, TCF3, TFDP1, TP53, ZBED4, ZNF280C, ZNF367, ZNF695, ZNF714, ZNF93
Column: 10020_2026_1614_MOESM7_ESM.xlsx-AF7O-gene; 10020_2026_1614_MOESM7_ESM.xlsx-AF7P-gene

Genes (45): BARD1, BLM, BRCA1, BRCA2, BRIP1, DCLRE1C, DNA2, EXO1, LIG3, LIG4, MAD2L2, MRE11, NBN, NHEJ1, PALB2, PARP1, PARP2, PAXX, POLL, POLM, POLQ, PRKDC, RAD50, RAD51, RAD51B, RAD51C, RAD51D, RAD54B, RAD54L, RBBP8, RIF1, RPA1, RPA2, RPA3, SHLD1, SHLD2, SHLD3, SLX1A, SLX1B, SLX4, TP53BP1, XRCC1, XRCC4, XRCC5, XRCC6
Column: 10020_2026_1614_MOESM7_ESM.xlsx-AF7R-gene

Paper: PMC13783752
